Gene lists read by software from the paper's tables and supplementary files (Rummagene). Names were converted to human gene symbols, whatever the organism studied; row order is not kept.

Genes (24): ETV5, CITED2, PPP1R14A, GHR, CDKN2B, RAPGEF3, LEPR, ALPL, PCNA, FAS, PTGS1, GABRA3, EDN1, GPR37, FANCA, TGFB2, RANBP1, PTBP2, SNAI2, C6, DUSP4, ETS1, TRADD, LAMB2
Column: 41598_2021_90798_MOESM3_ESM.xlsx-BIOCARTA_Pathways-Genes
Caption: MAND-NPCs compared to the Control-NPCs are depicted in a heat map (Fig. 3c). The **2**  Supplementary Information 3

Paper: PMC8163803 (part 3 of 3)
